Source: Rummagene, which extracts columns of genes from supplementary tables. Genes are given as human symbols even where the study used another organism, and not in the table's order.

Genes (65): RPS14, DDX3Y, ACTB, RPL23, TUBB2A, LAP3, H2BC3, ECM1, VIM, HNRNPD, YWHAZ, TUBA1A, JCHAIN, H2AC1, RPS8, EIF3I, DCAF7, TUBB4A, SET, RPS19, MVP, EEF1A1, RPS2, SLC25A4, YWHAB, EWSR1, HSP90B1, PGD, EIF4A3, H1-1, RPS18, RPL12, FCGBP, MTHFD1L, TRIM21, ADH6, H2BC1, LMO7, ATP5F1B, TUBA3E, RPSA, RPS9, ACTA2, RPL29, MAX, HSPA8, RPS3, PSMD14, MAT2A, ANXA2, SNRPD2, HSPA9, IGF2BP1, HNRNPA1L2, TNRC6B, ANXA1, AK2, YWHAE, HSPA1L, FUS, UBA52, RPL3, RPL31, SETSIP, EEF2
Column: pnas.2412854122.sd02.xlsx-H1299_EV-Protein_Symbol

Genes (287): ZFC3H1, ACTA2, ZC3H11A, SPTAN1, ANXA1, RPL10, DCAF13, ZNF408, H1-5, RPS8, PHF2, MAGED1, MYO9A, GAS2L1, AHNAK, RPL31, HSPA5, RPL4, PPP1R9A, FAM91A1, LTBP4, GSN, YWHAB, ANXA2, YBX1, PGD, THRAP3, EEF1D, KMT2A, RPS13, SIPA1L3, MRPS28, GAPDH, TUBB4A, SHMT1, FAM32A, CTH, MAP7D1, EIF2S2, H1-1, UTP14A, RPL6, ENO1, H1-10, RPL26L1, TUBA1A, HECTD4, PRRC2B, YWHAZ, CEP131, SPRR3, PRR36, KPLCE, NUFIP2, TRIM14, RPS11, EIF5B, MYO1C, RPS15A, PRRC2C, H3-4, VIM, SETX, CCDC86, C11orf98, METAP1, CSTB, RPL8, PPP2CA, MAP7, HABP4, NACA, SLAIN2, RPLP1, RPS3, TFAM, HSPA8, PPP2R1A, RPS24, CCN1, MAGI2, HDGFL2, INA, EIF4A1, EEF1A1, SUGP2, EIF2S3B, YBX3, CEP170B, MAP2, ZNF579, ACTB, ATP5F1B, ACAP2, MYO9B, FAM120A, PPFIBP1, RPL27A, LRRC47, CDSN, DDX17, ASH1L, RPS19BP1, RPL23, FRMD4A, LOXL2, SRP9, MAP1B, FN1, MARK2, UBA52, MAX, FLNA, MTCL2, RPS14, RPS21, DDX3Y, C1orf122, GGCT, MTCL1, SLC25A4, RPL36A, RPS19, HSPA9, IQGAP1, TNRC6B, TMOD3, GOLGA2, FLNC, MTDH, SHMT2, WDR11, RPS25, MRPS18B, RPL22, POLDIP3, HNRNPU, PNP, NMT1, MAP4, LSM14A, TUFM, EWSR1, CCDC8, PRSS3, TFG, REPIN1, SQSTM1, PLEKHA5, CRYBG1, H2BC3, ATXN2, HMGA1, ZBTB21, RPS16, MORF4L2, POLRMT, HSPA1A, SPECC1L, MRPL12, ABCF1, PRRC2A, MRPS22, ZNF526, RPS9, HNRNPCL3, RPL29, RPL13, MVP, FAU, FAM161A, RPL35, YBX2, KRT5, EIF2S1, STON2, SGO1, DDX5, OTC, BOP1, CAMSAP2, HNRNPA2B1, PRDX1, MARK3, SGO2, RPL7, H1-2, SVIL, RBM28, CST6, MTHFD1L, RPS28, DAP3, GTF2F1, ANK3, RPL7A, ARHGEF2, MAGED2, IDH3B, RECQL4, EEF2, HADHA, RPS20, CKAP2, MAP7D3, SRF, SRP14, RPL17, RPSA, MRPL41, CAMSAP3, EIF2AK2, TSPYL4, CKAP5, RSL1D1, SERBP1, RPL12, RPS2, LTBP2, TUBB2A, SETSIP, GTSE1, CCDC124, PRPF31, PABPC1, SET, RPL19, HNRNPC, KPNA4, LMNA, HSPA1L, MRPL23, CAT, RPS6, TRIM28, CEP57, TRIM21, ZNF574, MRPL50, ZNF768, NOP14, MAP1S, TSNARE1, POLR1G, CFAP97, RPL23A, CEP170, LARP1, FAM111B, ZMYM3, FMNL3, ZC3H3, MRPS10, RPS4X, ZC3H15, ZBTB11, CHTOP, MRPL47, THAP3, RPL28, CAVIN1, MARK1, HADHB, RPL11, AHNAK2, EIF4B, DCAF7, JCHAIN, RPS18, MRPS7, DDX49, RPS5, CCDC102A, PRPH, RPL24, PKM, RPS3A, ARHGAP21, RAB3IL1, PSRC1, WBP11, UBAP2L, MYL6B, MAGEA1, RPL18, LYZ, FUS
Column: pnas.2412854122.sd02.xlsx-H1299_SET-OE-Protein_Symbol

Genes (95): KRT10, MYL6, RPS23, ANXA2, RPS18, RPS8, PRPF31, MAGED2, RPL23A, PPP2R1A, HNRNPD, RPL7, MYH9, EEF1A1, RPL23, SERBP1, KRT5, KRT2, CAVIN1, KCTD5, RPL18A, RPS7, RPS19, RPS4X, MYH14, RPL13, SGO2, KRT14, RPS11, RPL7A, KRT1, HADHB, RPS3, NAP1L1, SET, VCP, H1-2, PLCD3, HADHA, RPL30, H1-0, REPIN1, RPL14, MRPS7, RPS13, CCN1, RPL27, ACTB, RPSA, RPS24, RPS3A, ZNF787, ACTR3C, RPL7L1, ANKHD1, DDX17, LMNA, RPL27A, H1-10, SLC7A5, IKBIP, RPS5, RPS25, PPP2R5E, RPL11, SPINDOC, HSPA5, SYNE1, UBA52, KPNA3, SHMT2, MVP, THRAP3, RPS16, RPS9, FAM111B, HSP90B1, TNIP2, RPS14, LPXN, IQGAP1, RPS2, PPP2R5D, KRT9, VIM, CSNK2A1, CDC5L, HNRNPU, SGO1, RPL35, H1-4, PKM, RPL6, RPL28, TSPYL2
Column: pnas.2412854122.sd02.xlsx-U2OS_SET-OE-Protein_Symbol

Paper: PMC12088392
